Paper: PMC8422700
Source: Rummagene, which extracts columns of genes from supplementary tables. Genes are given as human symbols even where the study used another organism, and not in the table's order.

Column: 12967_2021_3054_MOESM5_ESM.docx-1-Gene
Caption: downloaded from the UCSC Xena website (http://xena.ucsc.edu/). After removing samples with missing clinical information, **5**  Additional file 5: Table S1. The clinicopathological characteristics of 102 patients with CRC. Table S2. One hundred and twenty-six differentially expressed genes (DEGs) between low- and high-risk scores according to IRF family. Table S3. GO analysis of 126 DEGs based on IRF family scores. Table S4. KEGG analysis of 126 DEGs based on IRF family scores. Table S5. Results of Gene Set Enrichment Analysis (GSEA). Table S6. A comparison of differential risk score group calculated by expression level of IRF family in para normal tissues of patients with CRC from TCGA database
Genes (120): ACTBL2, ADGRD2, ANXA10, APOA4, AQP5, ARHGAP40, C17orf78, C8G, CA1, CA4, CALB1, CCK, CD177, CEBPE, CFHR4, CLDN8, CLEC2A, CLRN1, COX7B2, CPA1, CSAG1, CT83, CTXND1, CYP1A1, CYP7A1, DCAF4L2, DCAF8L2, DEFB4A, DLK1, DNASE1L3, DPPA2, DRGX, FGL1, FOXL2, GALNT9, GJA3, GJB6, GLYATL3, GPR15, GUCA2B, H4C13, HBG2, HBZ, HOXC10, HOXC13, HTN1, IFNE, IFNL1, IFNL3, IL22, INSL4, INSL5, ITLN2, IVL, JCHAIN, KCNC2, KCNQ2, KRT14, KRT16, LBX1, LHX1, LIN28A, LIN28B, M1AP, MAGEA1, MAGEA12, MAGEA3, MAGEB2, MROH2B, MS4A12, MSMB, MUC16, MUC6, MUC7, MUCL3, MYRFL, NKX6-3, NMUR2, ONECUT3, OR1N2, OR6A2, OTOP2, OTOP3, PAGE1, PGPEP1L, PPBP, PRSS56, PSCA, PYY, REDIC1, RGR, RHAG, RIPPLY2, RPE65, SAGE1, SCNN1B, SEMG1, SEMG2, SERPINB13, SFTPC, SLC10A2, SLC22A31, SLC36A2, SLC38A8, SMIM18, SPRR1B, SPRR3, TBC1D3D, TBXT, TM4SF4, TMIGD1, TMPRSS11A, TMPRSS11D, TMPRSS11E, TRPV6, TSPYL6, UBE2U, XAGE2, ZG16, ZNF479
